Source: Rummagene, which extracts columns of genes from supplementary tables. Genes are given as human symbols even where the study used another organism, and not in the table's order.

Genes (5): F11, F3, F5, F7, F9
Column: 40064_2016_Article_2909.nxml--Function_1; 40064_2016_Article_2909.nxml--NM_1
Caption: demonstrate the superiority of our proposed algorithm. The numerical results are listed in Table **4**  Numerical experiment results of INM, NM and 3NMItF1F3F5F7F9F11

Paper: PMC4975742
